Source: Rummagene, which extracts columns of genes from supplementary tables. Genes are given as human symbols even where the study used another organism, and not in the table's order.

Genes (6): GAPDH, GPI, HPRT1, S1PR1, S1PR2, S1PR3
Column: pone.0066189.s007.doc-0-Gene
Caption: and HPRT1 were used as reference genes. The primer and probe information are in **Table S1**  Primer information.(DOC)  Click here for additional data file

Paper: PMC3688870
